Gene lists read by software from the paper's tables and supplementary files (Rummagene). Names were converted to human gene symbols, whatever the organism studied; row order is not kept.

Genes (11): F11, F2, ATP5PF, F8, F12, F5, F7, MAMLD1, F9, F3, F10
Column: 41598_2022_Article_19584.nxml--Fam_No
Caption: Liver tissue samples were taken from **1**  Clinical data of all patients examinedF1F2F3F4F5F6F7F8F9F10F11F12F13F14F15F16F17F18

Paper: PMC9537520
